Paper: PMC11502305
Source: Rummagene, which extracts columns of genes from supplementary tables. Genes are given as human symbols even where the study used another organism, and not in the table's order.

Column: JCMM-28-e70000-s001.docx-0-Up-regulated_genes
Genes (85): ABCA9, ABHD1, ACSS1, ACYP2, ADA, AIF1, ALAD, ARFGEF3, ARSB, ASPNAT, ATP6V0E2, AXL, BCKDHB, BLOC1S6, CADM1, CAP1, CAPN5, CBX6, CD59, CFH, CLBA1, CNRIP1, COLEC12, COMT, CRIM1, CXCL14, CXCR4, DST, DYNLT1, EMC1, ENO2, FAM124A, FAM135A, FAM9B, FGD2, FILIP1L, GALNT11, GATM, GDA, GJA1, GLO1, GNB4, HAUS2, HDDC3, HLA-DQA1, HMGN3, KCNJ10, LAMA3, LCORL, LYPLAL1, MAF, MARCKSL1, MARCO, MSR1, NRCAM, OCEL1, OGFRL1, P2RY13, PIANP, PIK3AP1, PLAAT3, PLBD1, PLXDC2, PPP2R5C, PTGER3, RAB10, RAPSN, RASAL2, RCBTB2, RCN1, RFX3, RPL14, SFI1, SLC35A1, SLC7A7, SLCO2B1, SRD5A3, TGFBI, TIFAB, TM7SF3, TOR3A, TTC3, TUBB2B, TXNIP, ZNF727

Column: JCMM-28-e70000-s001.docx-0-Down-regulated_genes
Genes (81): ADAM8, AK4, AKR1E2, ALDOC, ANG, ANKRD37, ANOS1, ARG1, ARSK, ATG4D, ATP6V0D2, BNIP3, BST1, C1QB, C1QC, C1QTNF12, C5orf34, CBLB, CD24, CD300C, CD300LD, CD5L, CHIA, COL20A1, CRIPT, CTSK, CTSL, CYTIP, EFHD2, EGLN3, ERO1A, F10, F7, FAM177A1, FAM199X, FAM241A, FBLIM1, FLRT2, GASK1B, GDF15, GPRC5B, HILPDA, HLA-A, HLA-B, HS6ST1, HSPA1A, HSPA1B, IGF2R, IL18BP, ITGB3, LBP, LIN7C, LRRC27, MCOLN3, MFGE8, MGST2, MYO1F, PADI4, PDXDC1, PINK1, PKDCC, PRDX2, PROCR, PTGER2, QRICH1, RGCC, RIMBP2, RPGRIP1, RRAS2, SCD, SH2B2, SLC2A1, SOAT1, THBS1, TJP2, TLR1, TMEM267, TULP4, UCHL1, VEGFA, XDH
